Paper: PMC8431051
Gene lists read by software from the paper's tables and supplementary files (Rummagene). Names were converted to human gene symbols, whatever the organism studied; row order is not kept.

Column: ijms-22-09550.nxml--Somatic_Mutations
Genes (6): PTEN MYC CDK12 TP53 AR RB1
